Paper: PMC8302584
Source: Rummagene, which extracts columns of genes from supplementary tables. Genes are given as human symbols even where the study used another organism, and not in the table's order.

Column: 41419_2021_4009_MOESM1_ESM.docx-0-Gene_Symbol
Caption: We analyzed the mRNA expression levels in Huh7-SMYD3 cells and SK-Hep**1**  Supplemental data
Genes (76): ADPRH BFSP1 C2CD4A C8orf48 CAB39L CDC42SE1 CEP126 CHAC1 CHIT1 CNMD COL20A1 COL8A1 CORO2A COXFA4L3 CPNE3 DAPP1 DHRS3 DSC3 DUSP10 ENC1 FAAH2 FAM110C FAM186B FLNC GABRE GCGR GHRHR GLIS3 GLP2R GPNMB GPSM1 GREM1 GRIK2 HES2 HRCT1 IL6ST KIAA1217 KRT33B LGALS3 LRRC19 LRRD1 MAPK13 MXRA8 NIBAN3 NLRC4 NOL4L NOTUM OR8K5 PPP1R3C PRSS57 PTGS1 RFPL3 RHOBTB1 RIN3 RNASE2 ROBO4 RTKN2 S1PR1 SCN4B SLC40A1 SLC6A14 SPANXA1 STAT6 TAS1R3 THBS2 TLCD2 TMEM52 TOGARAM2 TRIM22 TRIML2 UCN2 UCP2 ULK2 VCX2 ZNF329 ZNF382
